Paper: PMC9647120
Source: Rummagene, which extracts columns of genes from supplementary tables. Genes are given as human symbols even where the study used another organism, and not in the table's order.

Column: Table_1.docx-0-Representative_genes
Caption: Click here for additional data file
Genes (21): S100A12, HSPA1B, APOC1, APOE, HLA-DQA1, HLA-DRB1, CCL20, NCOR2, C1QC, RSAD2, FN1, IFIT2, DNAJB1, BNIP3L, CD3E, IL6, HLA-DQB1, CXCL8, IFIT1, CFP, HLA-DMA
